Paper: PMC12060733
Source: Rummagene, which extracts columns of genes from supplementary tables. Genes are given as human symbols even where the study used another organism, and not in the table's order.

Column: NIHMS2063965-supplement-1.pdf-22-Unnamed_0
Genes (5): PRB3, CLIC1, BAG6, GPANK1, C6orf47
